Gene lists read by software from the paper's tables and supplementary files (Rummagene). Names were converted to human gene symbols, whatever the organism studied; row order is not kept.

Genes (201): ABL1 ADAMTS1 ADAMTS16 ADAMTS18 ADAMTS6 ADAMTS9 ADGRA2 AKT1 APC ARID1A ARID1B ARID2 ASXL1 ATM ATRX AXIN1 BCL6 BCL9 BCOR BIRC3 BRAF BRCA1 BRD4 BRIP1 BTK BUB1B CARD11 CBFB CCNA2 CCNB3 CCNE1 CCNE2 CCNH CD70 CDH1 CDK12 CDK6 CDKN1B CDKN2A CIC CREBBP CTCF CTNNA1 CTNNB1 CUL3 CYLD CYP2D6 DAXX DDR2 DICER1 DNMT3A DOT1L DTX1 E2F3 EP300 EPHA2 EPHA3 EPHA5 EPHB1 ERBB2 ERBB3 ERBB4 ERCC2 ERCC4 ERCC5 ERG ESR1 EZH2 FANCA FANCC FANCD2 FANCG FAT1 FGF19 FGF6 FGFR1 FGFR2 FGFR4 FH FLCN FLT3 FLT4 FOXP1 FRG1 GATA2 GATA3 GREM1 GRIN2A GSTP1 H1-2 HGF HNF1A HSP90AA1 HSP90AB1 IGF1R IKBKB IKBKE IRF4 JAK2 JUN KDM5A KDM5C KDM6A KDR KIT KMT2C KMT2D LIG1 LMO1 LRP1B LYN MAP2K4 MAP3K1 MAP3K7 MAPK3 MDM2 MED12 MEF2B MEN1 MET MRE11 MSH6 MUC16 MUC4 MUC6 NBN NF1 NOTCH1 NOTCH2 NOTCH4 NSD1 NTRK2 PAK3 PALB2 PARP1 PBRM1 PDGFRA PDIA3 PGF PIK3C2B PIK3CA PIK3CG PIK3R1 PIK3R2 PIK3R3 PMS2 POLE PPP2R1A PRKCG PRKCI PRKCQ PRKDC PRKN PSME3 PTCH1 PTEN PTGS2 RAD50 RAD51B RB1 RBM10 RECQL4 RICTOR ROS1 RPTOR RUNX1 RUNX1T1 RXRA SDHA SERPINB3 SERPINB4 SETD2 SF3B1 SGK1 SH2D1A SMAD2 SMAD3 SMARCA4 SMO SPEN SPOP STAG2 STK11 SYNE1 TAF1 TAP1 TAP2 TBX3 TEK TET1 TNFAIP3 TOP1 TP53 TSC1 TSC2 TSHR UBR5 UGT1A1 USH2A WT1 ZNF217
Column: CAM4-13-e7384-s003.xlsx-Sheet1-Gene

Genes (433): ABCB1 ABCC2 ABCG2 ABL1 ABL2 ADAMTS1 ADAMTS13 ADAMTS15 ADAMTS16 ADAMTS18 ADAMTS6 ADAMTS9 ADAMTSL1 ADGRA2 ADH1C AKT1 AKT2 AKT3 ALDH1A1 ALK AMER1 APC AR ARAF ARID1A ARID1B ARID2 ASXL1 ATM ATR ATRX AURKA AURKB AXIN1 AXIN2 AXL B2M BAP1 BARD1 BCL10 BCL2 BCL2L1 BCL2L2 BCL6 BCL9 BCOR BIRC2 BIRC3 BLM BMPR1A BRAF BRCA1 BRCA2 BRD4 BRIP1 BTG1 BTG2 BTK BUB1B CALR CANX CARD11 CASP8 CBFB CBL CCNA1 CCNA2 CCNB1 CCNB2 CCNB3 CCND1 CCND2 CCND3 CCNE1 CCNE2 CCNH CD19 CD274 CD58 CD70 CD79A CD79B CDC73 CDH1 CDK1 CDK12 CDK2 CDK4 CDK5 CDK6 CDK7 CDK8 CDK9 CDKN1A CDKN1B CDKN2A CDKN2B CDKN2C CHEK1 CHEK2 CIC CREBBP CRKL CRLF2 CSF1R CTCF CTLA4 CTNNA1 CTNNB1 CUL3 CYLD CYP1A1 CYP2B6 CYP2C19 CYP2C8 CYP2D6 CYP3A5 DAXX DCUN1D1 DDR2 DICER1 DNMT3A DOT1L DPYD DTX1 E2F3 EGFR EP300 EPCAM EPHA2 EPHA3 EPHA5 EPHA7 EPHB1 ERBB2 ERBB3 ERBB4 ERCC1 ERCC2 ERCC3 ERCC4 ERCC5 ERG ESR1 ESR2 ETV1 ETV4 EZH2 FANCA FANCC FANCD2 FANCE FANCF FANCG FANCL FAS FAT1 FBXW7 FCGR2B FGF1 FGF10 FGF14 FGF19 FGF23 FGF3 FGF4 FGF6 FGFR1 FGFR2 FGFR3 FGFR4 FH FLCN FLT1 FLT3 FLT4 FOXL2 FOXP1 FRG1 FUBP1 GATA1 GATA2 GATA3 GNA11 GNA13 GNAQ GNAS GREM1 GRIN2A GSK3B GSTP1 H1-2 H1-4 HGF HIF1A HNF1A HR HRAS HSP90AA1 HSP90AB1 HSPA4 HSPA5 IDH1 IDH2 IFNL4 IGF1 IGF1R IGF2 IKBKB IKBKE IKZF1 IL6 IL7R INPP4B INSR IRF4 IRS1 IRS2 JAK1 JAK2 JAK3 JUN KAT6A KDM5A KDM5C KDM6A KDR KEAP1 KIT KMT2A KMT2C KMT2D KRAS LCK LIG1 LIG3 LMO1 LRP1B LYN MALT1 MAP2K1 MAP2K2 MAP2K4 MAP3K1 MAP3K7 MAPK1 MAPK3 MAX MCL1 MDM2 MDM4 MED12 MEF2B MEN1 MET MITF MLH1 MPL MRE11 MSH2 MSH6 MTHFR MTOR MUC16 MUC4 MUC6 MUTYH MYC MYCL MYCN MYD88 NAT2 NBN NEFH NF1 NF2 NFE2L2 NFKB1 NFKBIA NKX2-1 NOTCH1 NOTCH2 NOTCH3 NOTCH4 NPM1 NQO1 NRAS NSD1 NTRK1 NTRK2 NTRK3 PAK3 PALB2 PARP1 PAX5 PAX8 PBRM1 PDCD1 PDCD1LG2 PDGFRA PDGFRB PDIA3 PGF PHOX2B PIK3C2B PIK3C2G PIK3C3 PIK3CA PIK3CB PIK3CD PIK3CG PIK3R1 PIK3R2 PIK3R3 PIM1 PMS1 PMS2 POLB POLD1 POLE PPARG PPP2R1A PRDM1 PRKAR1A PRKCA PRKCB PRKCG PRKCI PRKCQ PRKDC PRKN PSMB8 PSMB9 PSME1 PSME2 PSME3 PTCH1 PTEN PTGS2 PTPN11 PTPRD PTPRT RAC1 RAD50 RAD51 RAD51B RAD51C RAD51D RAD52 RAD54L RAF1 RARA RB1 RBM10 RECQL4 REL RET RHOA RICTOR RNF43 ROS1 RPTOR RUNX1 RUNX1T1 RXRA SDHA SDHB SDHC SDHD SERPINB3 SERPINB4 SETD2 SF3B1 SGK1 SH2D1A SLC19A1 SLCO1B3 SMAD2 SMAD3 SMAD4 SMARCA4 SMARCB1 SMO SOCS1 SOX2 SOX9 SPEN SPOP SRC STAG2 STAT3 STK11 SUFU SYK SYNE1 TAF1 TAP1 TAP2 TAPBP TBX3 TEK TENT5C TERT TET1 TET2 TGFBR2 TMSB4X TNF TNFAIP3 TNFRSF14 TNFSF11 TOP1 TP53 TPMT TSC1 TSC2 TSHR TYMS U2AF1 UBE2A UBE2K UBR5 UGT1A1 USH2A VDR VEGFA VEGFB VHL WT1 XIAP XPO1 XRCC2 ZNF217
Column: CAM4-13-e7384-s007.xlsx-Sheet1-gene

Paper: PMC11187859
